Paper: PMC5762365 (part 13 of 13)
Gene lists read by software from the paper's tables and supplementary files (Rummagene). Names were converted to human gene symbols, whatever the organism studied; row order is not kept.

Column: oncotarget-08-111866-s006.xlsx-HepG2-gene_name
Caption: in HepG2, 62% and 489 in SKhep1, 53% (Fisher, p=2.2e-16 for HepG2 and p=2.9e-8) (**Supplementary Table 11**)
Genes (698): ABT1, ACAA1, ACADS, ACAT1, ACD, ACOT2, ACOT7, ACP1, ACSF3, ACTG1, ACTR5, ADIPOR2, ADPGK, ADPRS, ADRA2C, AGT, AHCY, AIFM1, AIP, AIRIM, AK4, AKIRIN2, AKR1C2, AKR1C3, ALDH1L1, ALDH2, ALDH4A1, ALDOA, ALKBH5, ANP32B, ANXA9, APOC1, APOE, APRT, ARF6, ARFGAP2, ARHGEF28, ARHGEF40, ARL4D, ARL6IP1, ARLN, ARRB1, ARRB2, ASB1, ASPHD1, ASPSCR1, ASRGL1, ATAD2, ATAD3A, ATF4, ATP5MJ, ATP6V0E2, AUH, AUNIP, AURKA, AURKAIP1, AVPI1, AXIN1, B4GALNT4, B4GALT2, BANF1, BCOR, BIRC5, BLOC1S4, BOD1, BSG, BST2, BTN2A1, C1D, C1orf115, C1orf35, C3, C8orf82, CACFD1, CAPZB, CARHSP1, CCDC167, CCDC86, CCS, CCT5, CCT7, CD151, CDC42EP1, CDC42EP4, CDC45, CDC6, CDK1, CDK2AP1, CDK4, CDR2, CEBPG, CENPB, CENPV, CFAP20, CFDP1, CGREF1, CHCHD1, CHCHD2, CHID1, CHLSN, CKB, CLIC1, CLNS1A, CLP1, CMC2, CMSS1, CNKSR3, CNP, CNPPD1, CNPY3, COMMD4, COMMD5, COMMD9, COMT, COP1, COPS9, COQ2, COX7A2L, CPE, CPTP, CRNKL1, CRYL1, CS, CSK, CSNK2A1, CST3, CTDNEP1, CTDSP1, CTPS2, CTSA, CTSC, CUL1, CUTA, CWC27, CYC1, DAXX, DCAF15, DCTPP1, DDX27, DEPP1, DHCR24, DHX9, DMAC2, DMKN, DNAAF5, DNAJA1, DNAJA2, DNAJB2, DNAJB6, DNAJC15, DNPEP, DNTTIP1, DPM2, DRG1, DTD1, DUS1L, DUSP12, DYNC1H1, E2F1, EBAG9, EBNA1BP2, EEF1A1, EEF1D, EID2, EIF2B2, EIF2B3, EIF3G, EIF3J, EIF3L, EIF5A, EIF5AL1, EMC4, EPN1, ERGIC3, ERH, ERICH1, ERP29, ESPN, ETF1, ETFB, EXOSC7, FAIM, FAM20C, FAM222A, FAM32A, FASN, FBXO2, FBXW5, FCGRT, FDFT1, FDPS, FGFR4, FIZ1, FKBP2, FKBP4, FLOT2, FN3K, FN3KRP, FTSJ1, FUS, GALK1, GAMT, GATB, GCNT2, GFUS, GINS2, GLUD2, GMEB2, GMPPA, GNAS, GNPNAT1, GORASP2, GOT2, GPAA1, GPATCH3, GPER1, GPKOW, GPRC5C, GPT2, GPX1, GPX2, GPX3, GPX4, GRK2, GRTP1, GTF3C6, GUSB, GYG2, H3-3B, H3-5, HAT1, HDAC11, HDAC3, HES6, HIBCH, HJURP, HMCES, HNRNPA1, HNRNPAB, HNRNPD, HPN, HS6ST1, HSBP1, HSD17B10, HSPA1B, HSPBP1, ICAM3, IDH2, IFNGR2, IFRD2, ILF2, ILKAP, IMMT, IMP4, IQGAP2, IRF2BPL, IRX3, ISOC1, ITGAE, IWS1, JAGN1, JTB, KAT8, KAZALD1, KBTBD7, KCTD15, KCTD3, KDM2B, KHK, KIAA2013, KIF22, KIFC1, KLHDC2, KLHDC4, KTI12, LANCL2, LAPTM4B, LARP1B, LIG1, LMAN2L, LMNB1, LMO4, LRP3, LRP5, LRPAP1, LRRC59, LRRC8D, LSM10, LSM12, LSM14B, LSM2, LSM6, LSS, LYRM1, MACO1, MACROH2A2, MAEA, MAGEF1, MAL2, MANEAL, MAP2K3, MARCKSL1, MARS2, MBIP, MCM3, MCRIP2, MDK, MED10, MED16, MED9, MEN1, METTL13, METTL22, MFSD1, MFSD11, MGAT1, MIS18BP1, MKS1, MMADHC, MMD, MMUT, MOCOS, MORC2, MORF4L1, MRFAP1, MRFAP1L1, MRGBP, MRM3, MRPL10, MRPL11, MRPL22, MRPL28, MRPL3, MRPL33, MRPL52, MRPS14, MRPS15, MRPS2, MRPS31, MRTO4, MSRB1, MT1F, MT1G, MTHFD2, MTX2, MYC, NANS, NAP1L4, NARF, NCAPG2, NDRG2, NDUFB10, NDUFB11, NDUFB6, NDUFS5, NECAP2, NEK3, NEK6, NELFA, NEU1, NFIL3, NFKB1, NFKBIB, NGLY1, NGRN, NHERF1, NHERF2, NIFK, NME1, NME4, NOC2L, NOC4L, NOMO1, NOP14, NOTUM, NRBF2, NRF1, NSUN5, NT5C3A, NT5DC2, NUBP1, NUCLEOLIN, NUDT1, NUDT21, NUP155, NUP205, NUP93, NUS1, OAF, OBI1, ORMDL3, P3H4, P4HB, PACSIN3, PAH, PAIP1, PAK4, PANK2, PAQR4, PARL, PARP1, PBX2, PCIF1, PCNX3, PDHA1, PDIA5, PDIA6, PDK1, PDK2, PDLIM1, PECR, PEDS1, PEF1, PEMT, PEX5, PFDN6, PFKL, PFN1, PGAM1, PGM1, PGRMC1, PGRMC2, PHAX, PHC2, PHGDH, PHPT1, PIEZO1, PIGC, PIGF, PIGT, PKN1, PKN3, PLA2G15, PLLP, PLOD1, PLPP5, PMPCA, PNPT1, POGLUT2, POLDIP2, POLE4, POLR2D, POLR2J, POLR3B, POLR3H, POP4, POP5, POP7, POR, PPIH, PPM1G, PPP1CC, PPP1R16A, PPP2R1A, PRC1, PRELID1, PRMT1, PRPF6, PRR5, PRXL2A, PSKH1, PSMA1, PSMD4, PSMD6, PTDSS2, PUF60, PXDC1, PYCR1, RAB32, RAB3GAP1, RAB4A, RAB6A, RABL6, RAD54L, RAE1, RALY, RAN, RASSF1, RBM28, RBM45, RCC2, RCOR2, RECQL4, RFC5, RFNG, RMI2, RNASEH2A, RNF10, RNF114, RNF126, RNF149, RNF166, RNF26, RNPEPL1, RPL19, RPL27A, RPL38, RPL4, RPLP2, RPN1, RPS15A, RPS19BP1, RPS3, RPS5, RPS6KB2, RPS7, RRP1, RRP15, RRP7A, RTCB, RTKN, RTTN, SAAL1, SAE1, SAMM50, SARDH, SCAMP3, SCAND1, SCD, SCNM1, SCO2, SCYL1, SDHA, SEC13, SEC61A1, SEC61G, SELENOP, SEPHS1, SEPHS2, SERPINA1, SERPINH1, SFPQ, SFXN4, SGF29, SGK1, SH2B3, SHF, SHMT2, SIAH2, SLC16A13, SLC16A3, SLC17A9, SLC19A1, SLC25A1, SLC25A10, SLC25A3, SLC25A33, SLC25A39, SLC26A1, SLC30A5, SLC35C1, SLC37A4, SLC38A10, SLC38A5, SLC39A13, SLC39A14, SLC39A3, SLC39A4, SLC43A1, SLC46A1, SLC49A4, SLC66A2, SMARCB1, SMARCD2, SMCO4, SMOX, SMS, SMU1, SNRNP25, SNRPB2, SNRPC, SNRPF, SNX1, SNX4, SOX12, SOX13, SP5, SPATA2L, SPDL1, SRM, SRP19, SRP68, SRRD, SRSF1, SRSF3, SS18L2, SSR3, ST3GAL2, ST6GALNAC4, ST6GALNAC6, STK25, STOML2, SULT1A1, SULT1A2, SUMO3, SUN2, SYNGR2, TAF4, TARDBP, TAX1BP1, TBC1D10B, TBC1D24, TBC1D7, TBCA, TBCC, TBL2, TCEA3, TCF19, TCFL5, TGFBI, TGIF2, THAP11, THOC5, TIMM13, TIMM17A, TM7SF2, TMEM101, TMEM11, TMEM115, TMEM186, TMEM216, TMEM222, TMEM230, TMEM237, TMEM60, TMEM97, TMUB1, TNFRSF1A, TOLLIP, TOP1MT, TOR3A, TPI1, TPM3, TPRG1L, TPRN, TRAF2, TRAP1, TRIM27, TRIR, TRMU, TSPAN3, TSR3, TSSC4, TTC27, TTC39B, TUBA1B, TUSC2, TXNDC11, TXNDC9, TXNRD2, UBC, UBE2B, UBE2I, UBE2J2, UBE2L3, UBE2L6, UBE2N, UBTD2, UBXN1, UCK1, UIMC1, UNC119B, UNC50, UNG, UPF1, UQCC4, UQCR10, UQCRC1, USF2, USP39, USP7, UTP3, VAMP8, WDR45B, WDR46, WDR5, WDR83OS, XBP1, XPA, XRN2, YARS2, YDJC, YIF1A, YIPF4, YWHAH, YWHAQ, ZBTB9, ZFAND2A, ZFAND2B, ZFP64, ZFYVE21, ZGPAT, ZNF212, ZNF263, ZNF282, ZNF607, ZNF830, ZNRD2

Column: oncotarget-08-111866-s006.xlsx-Skhep1-ENSEMBL
Caption: in HepG2, 62% and 489 in SKhep1, 53% (Fisher, p=2.2e-16 for HepG2 and p=2.9e-8) (**Supplementary Table 11**)
Genes (486): AASDHPPT, AASS, ABT1, ACAT2, ACOT7, ACP1, ADAM22, ADGRG1, ADM, ADORA2B, ADPRS, AEBP2, AFAP1, AFAP1L2, AGO1, AHCY, AHNAK, AHNAK2, AMMECR1, AMOTL2, ANP32B, ANXA1, AP1B1, AP3M2, ARF6, ARFGAP2, ARFGAP3, ARHGAP10, ARHGAP21, ARHGAP33, ARHGEF9, ARID2, ASB1, ASXL1, ATAD2, ATF1, ATF6B, ATP2A2, ATP5MC3, ATP5MJ, ATP5PO, ATP8B1, ATXN10, AXL, BACH1, BANF1, BAZ1B, BCAR3, BCKDK, BCL7B, BDNF, BHLHE40, BNIP1, BTF3, BUB1B, C1orf52, C2CD5, C8orf33, CAMK2N1, CAMKK2, CARS1, CASP8, CCNB1, CCNY, CCT4, CD59, CDC20, CDC25B, CDC42EP1, CDC6, CDC73, CDCA7L, CDK16, CDK4, CDT1, CEBPZOS, CENPF, CENPI, CENPN, CENPT, CENPV, CENPW, CEP131, CEP63, CEP70, CERS2, CFAP20, CFDP1, CHAC1, CHAF1B, CHCHD6, CHD1L, CHPT1, CIT, CLIC4, CLIP4, CMIP, CNIH4, CNTROB, COA1, COL13A1, COPS7A, CPSF6, CRELD2, CUL1, CYB5R4, CYP20A1, DARS1, DDX41, DENND5A, DGCR6L, DHX9, DMKN, DNA2, DNAH14, DNAJB1, DNAJB6, DNAJC6, DNM1L, DOCK1, DTD1, DTX2, DUSP12, DUT, DYNC1H1, DYNLL1, E2F7, EBNA1BP2, EED, EGFR, EGLN1, ELK3, ELOVL1, EMP1, ENO2, ENTPD1, EP400, ERCC2, ERP29, ESYT2, ETS1, EXOC7, EXOSC10, EXT1, FAM111B, FAM241B, FANCE, FARP1, FARSA, FBXO4, FBXW8, FDPS, FICD, FLNB, FN3KRP, FOXJ2, FOXJ3, FOXK2, FTSJ1, FZD2, GAPDH, GEMIN7, GID4, GLO1, GNAS, GPAA1, GPANK1, GPATCH8, GPSM2, GPX1, GRB10, GTF2F2, H1-0, H3-3B, HAUS5, HDGFL3, HIRIP3, HMGN1, HNRNPA1, HNRNPH3, HNRNPL, HNRNPU, HSPA9, HTRA2, IFRD1, IFT122, ILKAP, INPP4B, INPP5B, INSIG2, IQGAP3, IRAK1, IRS2, ISOC1, ITGA6, ITGAE, ITGB1BP1, ITPR2, JUN, KAT7, KDM1A, KDM4A, KHDRBS3, KHSRP, KIAA0586, KIF11, KIF18B, KIF23, KIF3C, KIF4B, KIF5B, KIFC1, KLF6, KRI1, KRT18, LARP1, LDLRAD3, LIMD1, LIN54, LMNA, LPIN1, LRATD2, LRRCC1, LRRFIP1, LSM2, MAFF, MAGOHB, MAP4K4, MCM10, MCM3, MCM6, MCMBP, MED13L, MED15, MED21, MED31, MED4, METTL21A, METTL2A, MICA, MICAL3, MIER1, MKS1, MMS19, MMUT, MNMIP1, MOCS3, MRPL11, MRPL15, MRPL51, MRPS15, MRPS6, MSLN, MTMR12, MTRFR, MTX1, MYBL2, MYC, MYO1C, NAA10, NAF1, NAV2, NBN, NCOA5, NDC80, NDUFB11, NEK7, NEMP2, NET1, NFIL3, NHP2, NME4, NOC4L, NONO, NPAS2, NRDC, NSDHL, NUB1, NUDT21, NUP155, NUP205, NUP93, OBI1, OSBPL3, OXA1L, PABIR2, PABPC1L, PABPC3, PBK, PCNT, PDCD6, PDCD7, PDE12, PEMT, PEX26, PFDN5, PFKL, PGAM5, PGRMC1, PHC2, PHF10, PHF19, PHF3, PHLDB2, PIGT, PIGU, PIP4K2A, PLBD1, PLCE1, PLK2, PLP2, PLRG1, PLS3, PMP22, PNMA2, POLR2D, POU2F1, PPIL2, PPM1M, PPP1CC, PPP1R15A, PPP1R35, PPP1R8, PRC1, PREPL, PRKCA, PRKCE, PROSER3, PRR5L, PSMA1, PSMB8, PSMD6, PSMG4, PTPN14, PTPRF, PWP1, PYGL, R3HCC1L, RAB32, RABEP1, RABGAP1L, RAD23A, RAN, RASSF1, RBBP7, REEP4, RFC5, RHEB, RIN2, RMDN1, RNASEH2A, RNASEH2C, RNF126, RNF2, RNF20, RNPEPL1, RPL19, RPL27A, RPL36AL, RPL38, RPS18, RPS19, RPS3, RPS5, RSL24D1, SACK1D, SACS, SAE1, SASS6, SCMH1, SDC4, SDHB, SEC14L1, SEL1L, SELENOS, SEM1, SEPHS1, SEPTIN6, SERPINB6, SESN2, SH3KBP1, SH3TC2, SHOC2, SLC15A4, SLC25A5, SLC27A1, SLC2A1, SLC38A1, SLC38A2, SLC38A9, SMAD5, SMS, SNRPB2, SNRPF, SNX24, SORBS3, SPAG9, SPATS2L, SPRY2, SPTBN1, SRRT, SRSF1, SRSF3, SSR3, STARD4, STK24, STK3, STK32C, STMN1, SUMO3, SUPT16H, SUPT3H, SVIP, SWAP70, SYNE2, TAF4, TAF7, TBC1D15, TBC1D23, TBC1D31, TBCD, TCF19, TCOF1, TEAD4, TEX2, TEX30, TFDP1, THAP11, TIAM1, TIMELESS, TIMM10, TIMM10B, TLCD5, TMEM101, TMEM107, TMEM208, TOMM70, TOP1, TP53BP2, TPI1, TRIM14, TRMT2B, TSPAN14, TUBA1C, TUBB, TUBB6, TULP3, UACA, UBAP2L, UBE2G1, UBE2N, UBE2Z, UBXN1, USP22, VEZT, VPS28, VPS51, VRK1, WDR35, WDR46, WEE1, WRN, XPO1, XPOT, XRCC4, XRCC5, YEATS2, ZBTB18, ZFAND1, ZMAT1, ZNF101, ZNF12, ZNF180, ZNF185, ZNF232, ZNF268, ZNF292, ZNF318, ZNF32, ZNF445, ZNF480, ZNF584, ZNF780B, ZNF875, ZW10, ZWILCH

Column: oncotarget-08-111866-s006.xlsx-Skhep1-gene_name
Caption: in HepG2, 62% and 489 in SKhep1, 53% (Fisher, p=2.2e-16 for HepG2 and p=2.9e-8) (**Supplementary Table 11**)
Genes (483): AASDHPPT, AASS, ABT1, ACAT2, ACOT7, ACP1, ADAM22, ADGRG1, ADM, ADORA2B, ADPRS, AEBP2, AFAP1, AFAP1L2, AGO1, AHCY, AHNAK, AHNAK2, AMMECR1, AMOTL2, ANP32B, ANXA1, AP1B1, AP3M2, ARF6, ARFGAP2, ARFGAP3, ARHGAP10, ARHGAP21, ARHGAP33, ARHGEF9, ARID2, ASB1, ASXL1, ATAD2, ATF1, ATF6B, ATP2A2, ATP5MC3, ATP5MJ, ATP5PO, ATP8B1, ATXN10, AXL, BACH1, BANF1, BAZ1B, BCAR3, BCKDK, BCL7B, BDNF, BHLHE40, BNIP1, BTF3, BUB1B, C1orf52, C2CD5, C8orf33, CAMK2N1, CAMKK2, CARS1, CASP8, CCNB1, CCNY, CCT4, CD59, CDC20, CDC25B, CDC42EP1, CDC6, CDC73, CDCA7L, CDK16, CDK4, CDT1, CENPF, CENPI, CENPN, CENPT, CENPV, CENPW, CEP63, CEP70, CERS2, CFAP20, CFDP1, CHAC1, CHAF1B, CHCHD6, CHD1L, CHPT1, CIT, CLIC4, CLIP4, CMIP, CNIH4, CNTROB, COA1, COL13A1, COPS7A, CPSF6, CRELD2, CUL1, CYB5R4, CYP20A1, DARS1, DDX41, DENND5A, DGCR6L, DHX9, DMKN, DNA2, DNAH14, DNAJB1, DNAJB6, DNAJC6, DNM1L, DOCK1, DTD1, DTX2, DUSP12, DUT, DYNC1H1, DYNLL1, E2F7, EBNA1BP2, EED, EGFR, EGLN1, ELK3, ELOVL1, EMP1, ENO2, ENTPD1, EP400, ERCC2, ERP29, ESYT2, ETS1, EXOC7, EXOSC10, EXT1, FAM111B, FAM241B, FANCE, FARP1, FARSA, FBXO4, FBXW8, FDPS, FICD, FLNB, FN3KRP, FOXJ2, FOXJ3, FOXK2, FTSJ1, FZD2, GAPDH, GEMIN7, GID4, GLO1, GNAS, GPAA1, GPANK1, GPATCH8, GPSM2, GPX1, GRB10, GTF2F2, H1-0, H3-3B, HAUS5, HDGFL3, HIRIP3, HMGN1, HNRNPA1, HNRNPH3, HNRNPL, HNRNPU, HSPA9, HTRA2, IFRD1, IFT122, ILKAP, INPP4B, INPP5B, INSIG2, IQGAP3, IRAK1, IRS2, ISOC1, ITGA6, ITGAE, ITGB1BP1, ITPR2, JUN, KAT7, KDM1A, KDM4A, KHDRBS3, KHSRP, KIAA0586, KIF11, KIF18B, KIF23, KIF3C, KIF4B, KIF5B, KIFC1, KLF6, KRI1, KRT18, LARP1, LDLRAD3, LIMD1, LIN54, LMNA, LPIN1, LRATD2, LRRCC1, LRRFIP1, LSM2, MAFF, MAGOHB, MAP4K4, MCM10, MCM3, MCM6, MCMBP, MED13L, MED15, MED21, MED31, MED4, METTL21A, METTL2A, MICA, MICAL3, MIER1, MKS1, MMS19, MMUT, MNMIP1, MOCS3, MRPL11, MRPL15, MRPL51, MRPS15, MRPS6, MSLN, MTMR12, MTRFR, MTX1, MYBL2, MYC, MYO1C, NAA10, NAF1, NAV2, NBN, NCOA5, NDC80, NDUFB11, NEK7, NEMP2, NET1, NFIL3, NHP2, NME4, NOC4L, NONO, NPAS2, NRDC, NSDHL, NUB1, NUDT21, NUP155, NUP205, NUP93, OBI1, OSBPL3, OXA1L, PABIR2, PABPC1L, PABPC3, PBK, PCNT, PDCD6, PDCD7, PDE12, PEMT, PEX26, PFDN5, PFKL, PGAM5, PGRMC1, PHC2, PHF10, PHF19, PHF3, PHLDB2, PIGT, PIGU, PIP4K2A, PLBD1, PLCE1, PLK2, PLP2, PLRG1, PLS3, PMP22, PNMA2, POLR2D, POU2F1, PPIL2, PPM1M, PPP1CC, PPP1R15A, PPP1R35, PPP1R8, PRC1, PREPL, PRKCA, PRKCE, PROSER3, PRR5L, PSMA1, PSMB8, PSMD6, PSMG4, PTPN14, PTPRF, PWP1, PYGL, R3HCC1L, RAB32, RABEP1, RABGAP1L, RAD23A, RAN, RASSF1, RBBP7, REEP4, RFC5, RHEB, RIN2, RMDN1, RNASEH2A, RNASEH2C, RNF126, RNF2, RNF20, RNPEPL1, RPL19, RPL27A, RPL36AL, RPL38, RPS18, RPS19, RPS3, RPS5, RPSA2, RSL24D1, SACK1D, SACS, SAE1, SASS6, SCMH1, SDC4, SDHB, SEC14L1, SEL1L, SELENOS, SEPHS1, SERPINB6, SESN2, SH3KBP1, SH3TC2, SHOC2, SLC15A4, SLC25A5, SLC27A1, SLC2A1, SLC38A1, SLC38A2, SLC38A9, SMAD5, SMS, SNRPB2, SNRPF, SNX24, SORBS3, SPAG9, SPATS2L, SPRY2, SPTBN1, SRRT, SRSF1, SRSF3, SSR3, STARD4, STK24, STK3, STK32C, STMN1, SUMO3, SUPT16H, SUPT3H, SVIP, SWAP70, SYNE2, TAF4, TAF7, TBC1D15, TBC1D23, TBC1D31, TBCD, TCF19, TCOF1, TEAD4, TEX2, TEX30, TFDP1, THAP11, TIAM1, TIMELESS, TIMM10, TIMM10B, TLCD5, TMEM101, TMEM107, TMEM208, TOMM70, TOP1, TP53BP2, TPI1, TRIM14, TRMT2B, TSPAN14, TUBA1C, TUBB, TUBB6, TULP3, UACA, UBAP2L, UBE2G1, UBE2N, UBE2Z, UBXN1, USP22, VEZT, VPS28, VPS51, VRK1, WDR35, WDR46, WEE1, WRN, XPO1, XPOT, XRCC4, XRCC5, YEATS2, ZBTB18, ZFAND1, ZMAT1, ZNF101, ZNF12, ZNF180, ZNF185, ZNF232, ZNF268, ZNF292, ZNF318, ZNF32, ZNF445, ZNF480, ZNF584, ZNF780B, ZNF875, ZW10, ZWILCH

Column: oncotarget-08-111866.nxml--Gene
Caption: We listed the genes that were both hypomethylated and upregulated in either HepG2, SKhep**1**  List of validated genes that are hypomethylated and upregulated in liver cancer cells as compared with primary liver cells and were downregulated by SAM (log2FC-log2 fold change)SKhep1 unique(Metastasis-related)DDIT3MIATAF15MTHF2ITGA6NFIBPBKPDK1CLIC4SLC2A1STMN1SKhep1 and HepG2 common (proliferation related)NFIL3RANTRIB3PEG10CDT1DYNC1H1RRM2E2F1HAT1CBSMYCMCM3
Genes (22): CBS, CDT1, CLIC4, DDIT3, DYNC1H1, E2F1, HAT1, ITGA6, MCM3, MIA, MYC, NFIB, NFIL3, PBK, PDK1, PEG10, RAN, RRM2, SLC2A1, STMN1, TAF15, TRIB3
